Paper: PMC8938495
Source: Rummagene, which extracts columns of genes from supplementary tables. Genes are given as human symbols even where the study used another organism, and not in the table's order.

Column: 41467_2022_29137_MOESM4_ESM.xlsx-Figure_1h-j-Target_y_Cols
Genes (291): ECI1 BAAT ABHD1 GNPAT MGLL CYP2C8 HPGD ANXA1 AOAH ECI2 ALDH5A1 SIRT1 SLC27A4 CYP2D6 ACOT6 FADS6 PRKAG2 ACAT2 MSMO1 ACAD10 FABP5 APOC2 ALDH3A2 DEGS1 TH MID1IP1 BRCA1 ABCD1 HSD17B12 ELOVL6 PLAA CES1 TWIST1 DECR2 LIAS PNPLA8 THNSL2 CPT1A NR1H2 ALOX15 PDP1 PLIN5 PON1 ADTRP PRKAA1 CYP4A11 ACBD5 IVD HADHA PDK1 INSIG1 FAAH2 ABHD2 ELOVL4 BDH2 SESN2 SLC27A2 ACSS1 OLAH CYP4F2 AKT1 CYP3A4 ACOXL ALOX5AP PTGIS MLXIPL LYPLA2 TBXAS1 NUDT7 PTGDS OXSM DGAT2 ABHD3 CPT1C ALOX5 CROT ACOT4 IRS1 HPGDS AIG1 PHYH GPX4 ACOT12 CBR1 PPARA GSTM4 LIPE PRKAB2 PCCB CEL NAAA HSD17B4 LPIN1 PDK2 CYGB ABHD16A C1QTNF2 ECHS1 ELOVL7 XBP1 ETFB FADS1 GPAT2 CRYL1 CES2 FASN MTOR GCDH ADIPOR1 SCP2 MECR CEACAM1 PCCA PDP2 ACAT1 CYP7A1 HADH CYP1A1 THEM4 ACADL ASAH2B PRKAG1 MCEE ABCD3 CRAT ERLIN2 PON2 ACAA1 C3 ACLY MMAA PTGES2 EPHX2 EIF6 NR4A3 PPARG PCK2 ACSM5 IRS2 HSD17B8 UCP3 LPGAT1 DLD ETFDH AKR1C3 PLA2G4A ACOX2 PANK2 ELOVL3 SNCA SREBF1 POR CYP4V2 MIF PRKAB1 HACL1 ELOVL2 SLC27A1 MGST1 ACOX3 ALOX15B PLA2G10 SCD5 PEX2 ACAD9 ADIPOR2 ACACB FA2H TYRP1 AKT2 NDUFAB1 LTC4S SLC27A3 ACSF2 PCK1 CBR4 PECR ACSM3 LPL SLC45A3 ACSBG1 EHHADH ACACA ABHD5 PLP1 DECR1 PLA2G1B AMACR AVPR1A ACSS2 ALOXE3 ETFA MAPK14 AUH EDN1 AASDH CD36 MCAT MLYCD PTGES3 SCAP LYPLA1 PTGES CYP4F3 PTGS1 ACSBG2 FADS2 HADHB GPAM PPARGC1A PTGS2 RGN AACS SIRT4 ASAH2 LPIN3 ACOX1 FABP3 LONP2 HAO2 ELOVL1 PDK4 GLYATL2 ACADM TYSND1 PNPLA3 ACSL3 INSIG2 ACOT11 PDK3 PLA2G4B ACSF3 MYO5A ACOT7 PDPR SLC25A17 ACADS CD74 NUDT19 PEX13 FAAH TRIB3 DAGLA APOC1 ACSM1 PON3 GSTZ1 LIPC ABCD2 LPIN2 ACOT2 ALOX12B ACADVL ALOX12 ELOVL5 CNR1 LTA4H APPL2 SLC27A5 ERLIN1 NR1H3 ECH1 PRKAA2 PPARD FADS3 CYP2E1 FABP1 SLC27A6 PLA2G4C TECR PEX7 SCD ACAA2 ACOT1 PLA2G15 NFE2L1 WDTC1 ACAD11 LEP PRKAR2B CYP4F12 ACADSB ECHDC1 CPT2 ACOT8 DAGLB ECHDC2 NDUFS6 PIBF1 HIBCH CPT1B
